Paper: PMC13507573
Source: Rummagene, which extracts columns of genes from supplementary tables. Genes are given as human symbols even where the study used another organism, and not in the table's order.

Column: ART-78-1907-s001.docx-2-Gene
Genes (151): SOCS1 SOX4 VCAN ZNF208 GLUL ZNF318 HERPUD1 SLC38A11 PTGER4 MPEG1 BCL2L11 UACA CSGALNACT1 FRY ZHX3 FAM81A SERPINB6 HLA-DRB1 CCND3 COL9A3 AKAP6 SELENOM TAMALIN BTLA RASL11A SLC35F1 PLD4 CCDC191 SYNE2 SYTL3 MNDA MRPL50 PIK3IP1 GDF11 FGD4 LSR GPR183 LMO2 WDR49 NT5E MS4A7 AMDHD2 PPP1R14A CD1C CD69 STAG3 CFLAR WASF1 XBP1 S100A8 MLLT3 IKZF2 JUN CCR7 CCDC112 ACTG1 FCRL5 CD3D EML6 GNA12 SMAP2 CXCR4 CYCS CD83 ADAM28 PRKN MYO1E ANKRD37 IQGAP2 BRCA2 LZTFL1 ANKUB1 TNS3 CCDC200 NETO1 THRB PRDM1 CYTH3 SLC50A1 KLF2 PLAG1 LARGE1 SYN3 SESN1 ARID5A HMCES NR3C2 UGT8 RESF1 RGS2 AUTS2 AEN PRCD PEG10 HSPH1 CNTNAP2 SPRY1 PTPRN2 DDIT4 AIF1 CLEC4C IRAK3 PLIN2 LYZ KCNG1 TTN GNG11 ARRDC2 LHFPL2 HCK TTC28 JCHAIN RAB31 PLCL2 THEMIS2 ZNF669 PRDM4 MGAT5 CHPT1 BACE2 SUGCT TSLIG2 ZFP36L2 JADE3 JUNB CD9 BCL2A1 ARHGAP32 ADGRG5 KLF9 PPP1R13B RHOC CEMIP2 PTPRJ ZNF331 ST6GALNAC3 PARM1 AEBP1 KCNQ5 POU6F1 SOCS3 CLNS1A TP53INP1 PPBP ELL2 AIM2 TUBB6 INSIG2 CCNG2 RNASE6 TYROBP

Column: ART-78-1907-s001.docx-3-Gene
Genes (70): PRF1 SCGB3A1 FBXO33 IRF1 IL32 CCL4 FAM13A COTL1 LMNA IL7R LAG3 HMGB2 ERAP2 TRIM22 GZMK DNAJB1 LGALS1 CD70 ZFP36 ZNF331 TXNIP TSC22D3 SELL TOB1 CD74 GZMA HLA-DPA1 LGALS3 ANXA5 VAV3 JUND GADD45B IFNGR2 IER2 PLAC8 SOCS3 CD69 S100A9 RNF19A GAPDH SMAD7 CST3 PTGER2 HES4 KLRC4 S100A4 MYB S100A8 SOCS1 ICOS HLA-DPB1 SLC2A3 TENT5C NR4A2 PCLAF SOCS2 XCL2 FOS PUDP BTG2 RHOB MCL1 OSM HLA-DRA IL2RA ANXA1 TAGAP IL6ST UTS2 GNLY
